Paper: PMC6454734
Source: Rummagene, which extracts columns of genes from supplementary tables. Genes are given as human symbols even where the study used another organism, and not in the table's order.

Column: 13229_2019_262_MOESM1_ESM.docx-3-Genes_jointly_upregulated_in_ASD_and_brain_cancer
Caption: guaranteeing the elimination of samples with significant deviance from the group distributions. Additional file **1**  Table S1. Datasets included in our study. Table S2. Age, gender and pmi distributions between cases and control samples at each step of the preprocessing procedure at the asd defferentail gene expression meta-analysis. Table S3. Final samples included in the asd meta-analysis. Table S4. Jointly same direction derregulated genes in asd ans sddcs and jointly oposite direction derregulated genes in asd and oddcs. Table S5. Genes jointly deregulated in asd and in sddcs and oddcs. Figure S1. Comaprison of differential gene expression analysis using limma with rlog transformed data and two state of the art rnaseq differential expression metdos. Figure S2. Patient overlap in the three asd studies. Figure S3. Metaqc and mean intersample correlation results. Figure S4. Partition around medoids (pam) clustering of the differential gene expression profiles of asd and the 22 included cancer types. Figure S5. Top upregulated and downregulated pathways in cancer (halmmarks molecular signature). Figure S6. Top upregulated and downretualted pathways in cancer (c2 canonical pathways molecular signature). Figure S7. Intersection analysis of the two control diseases (ulcerative colitis and malaria). Figure S8. Percentaje of pathways deregulated in the same or opposite directions between asd and cancer (DOCX 3835 kb)
Genes (87): IGF2BP2, TRIB1, CGAS, FARS2, CDK2, AP2M1, KLHDC9, KIF20A, SLC25A26, KAT7, MYBBP1A, TRAF3IP2, PSMD14, GNB5, LHFPL2, RWDD2B, TDRKH, BAZ1A, TIMM17A, SLC22A9, VAMP5, TOB1, SLC75A1, CKS2, CEBPB, RCAN2, CIB1, MRAP2, CDKN1A, NAMPT, SF3B4, TBL3, RBCK1, OPTN, C1QTNF1, NOXA1, IFITM3, RNPS1, IFI44, FRY, COX7B, CPLX2, TRAP1, FERMT2, NMU, CMTM7, USP19, SPINT2, COL19A1, NPM2, MSLN, ACTR1B, ACOT8, MLLT11, MPZL2, FAM107A, IFITM2, RIPPLY2, CEBPA, MTHFD2, MARCHF3, TMEM18, NIBAN1, PDCD10, LANCL1, EBI3, MTMR11, MAL2, NOPCHAP1, BTN3A2, CLTA, CGREF1, CAMKK2, RRAGA, EXOC3, TSFM, SCAND3, CHRNA4, IL18BP, UBR3, ALDH1L1, YAP1, POP7, B4GAT1, SLC27A2, PARP2, CD2BP2

Column: 13229_2019_262_MOESM1_ESM.docx-3-Genes_jointly_upregulated_in_ASD_and_brain_cancer_1
Genes (104): SERPINA3, DHPS, DUT, RIBC1, CCDC50, COL19A1, EDN3, CRYM, ADM, DLX1, C1orf74, FKBP3, MAL2, FERMT2, TMEM18, FAM107A, CNKSR2, CLTC, FAM81A, DLD, RTP1, ZBTB46, CLTA, C1QTNF1, NACC2, CTSS, DNAJC19, CSRP2, CNN3, DTX3L, DPYSL3, KLHDC9, PWWP3B, SLC32A1, LGI3, WDR47, SDSL, PUSL1, FBLN7, CRHBP, CGAS, PDIK1L, MLKL, COX6B1, HBEGF, NOPCHAP1, ELF1, NDUFAF6, COL2A1, RUNDC1, COL4A2, ANO6, MUC17, DDX1, UBR3, EFNB1, DPYS, GLIPR2, NIBAN1, SERPINB1, CYBA, GPR180, EGFLAM, CRH, SDHAF4, CMTM7, COL4A1, IL17RE, RIPPLY2, ZNF25, ZNF385B, CMKLR1, OARD1, ELAVL4, CYC1, CTSZ, CKS2, CLVS1, EPB41L1, PLIN2, GIPC3, KIFAP3, BAZ1A, ALAS1, DHCR24, HSPB6, DHX36, AP1S1, SLC44A3, STXBP5, ANKFN1, MPRIP, ZNF510, ENDOG, RAB18, ARID3A, COX7B, SCAMP5, SLC16A10, RHOXF1, SCAND3, MARCHF3, NT5DC1, PODN

Column: 13229_2019_262_MOESM1_ESM.docx-3-Genes_jointly_upregulated_in_ASD_and_brain_cancer_2
Genes (112): LGI3, MAPRE1, ANO6, SEZ6L2, SUMF2, CABYR, CSRP2, DLX1, IFI6, ERN1, SLC39A1, GSPT2, SERGEF, ARHGAP30, GEM, FBXO22, DHRS7B, ZBTB46, DPCD, SERPINB1, PITPNC1, GFRA2, DDHD2, PTGR3, LY96, DCAF4, HEY2, RUSC1, EYA2, SMPX, DPYSL3, PCNX1, FCER1G, GLS2, NT5C2, PALLD, BACE2, SFN, ALAS2, EIF4EBP2, MTUS2, MLKL, LIX1, LHX6, RAB38, CHSY1, GAD2, PELI3, IL17RA, NAP1L5, PITPNB, AK4, SLC29A1, GLI2, CFAP184, MRPS27, ISCU, HECTD1, CARHSP1, MMADHC, ANAPC15, FKBP3, GABRG2, OARD1, ABL1, ELF1, DHX30, INPP5J, EMP1, ELAVL4, CHIC2, FPR1, AMPH, GABRA1, ENPP4, ANKRD2, MRPL46, NT5DC1, VXN, EMD, PPP1R15A, APOBEC3F, ATXN10, SLC10A4, CSTF2T, TMEM268, EFR3A, TCERG1L, ZBTB43, EFNB1, FLT3, TXLNA, CYBA, CNRIP1, TRUB2, MTO1, CLCF1, DHPS, HBEGF, CD93, GLIPR2, EMP3, NFU1, F2R, SCAMP5, WWTR1, ATRNL1, CNKSR2, MTOR, TNFAIP8, FLRT3, DOLK

Column: 13229_2019_262_MOESM1_ESM.docx-3-Genes_jointly_upregulated_in_ASD_and_brain_cancer_3
Genes (115): FPR1, ITGA5, HCN1, SERTAD3, IPO5, SEZ6L2, CFAP263, GPI, PPM1J, WWTR1, ZFP69, IFRD1, ANXA1, IL4R, APEX1, DNAJB1, ASTE1, IL17RA, SZRD1, IARS1, PALLD, CHIC2, PPP1R15A, TAGLN3, GRB10, CARHSP1, GLS2, HEY2, DCAF4, BAMBI, ABL1, RIMKLA, SLCO4A1, IFI35, MAGEH1, GDNF, NEXMIF, HSPB1, KPNA5, SLC6A17, SFN, STAC2, OLA1, PTGR3, EHD4, CYTH4, H1-2, RAB38, SERTM1, NXPH1, IGFBP5, NSMCE2, RHOC, PLPP6, FAM216A, EYA2, ARHGAP30, NSG1, EMP3, PRPF19, GFRA2, ICA1, TRUB2, GLI2, IDI1, ARL1, ANKRD2, RELL2, GSS, GLRB, BEX5, SP110, GEM, HMOX1, LASP1, AMPH, ATRNL1, IDH3B, MMADHC, ICAM2, CXCL10, SAMD5, LHX6, ITPA, KIFC1, PLCXD3, ANXA7, ANXA11, DHRS7B, CNTN6, INPP5J, HEYL, MRPL22, SERGEF, HCLS1, CCDC184, HCK, GNAI2, HINT1, C6orf120, LILRA5, SLC39A1, HAGH, BABAM1, DDX25, GJA4, CNIH4, INPP5A, PITPNC1, ATXN10, IFI16, ACADSB, HDAC1, MAP3K9, TAFA2

Column: 13229_2019_262_MOESM1_ESM.docx-3-Genes_jointly_upregulated_in_ASD_and_brain_cancer_4
Genes (108): NFKB2, INKA1, CCDC184, SLC35B3, RHOB, NDUFS4, HBD, HCLS1, CEND1, MSX1, RHOC, PLPP6, TNFRSF11B, CD320, MDK, MUC1, ANKRD39, TRIM37, ORC4, MRPL4, IFRD1, LYN, IFI16, ANXA11, INPP5A, CXCL10, RSRC1, IPO5, LASP1, SH3GLB1, PEX39, MGP, LILRA5, NIT1, ACADSB, ARF3, MGST1, HCK, ATP2B3, OXCT1, NDUFAF1, IFT52, NEXMIF, LRRC75A, IRF7, DDR2, MAP3K9, MGST3, LPP, TM4SF1, IL4R, MYCL, ACSL5, SERTM1, SLC6A17, NDUFV1, MRPS17, OAT, NDUFA9, TNFRSF12A, ATP2B2, STAC2, MRPS18C, NOS3, OXTR, DNAJB1, MYH9, SAMD5, OLA1, MRPS7, EHD4, PNP, IDI1, DRG1, NRTN, NDUFB6, IFI35, NCBP1, HMOX1, GLRX2, KIFC1, ICAM2, VILL, OPA1, SLC15A3, RSL24D1, NEFH, PLCXD3, MOV10, NDUFB2, HCN1, NDUFA7, HAGH, LCP1, LGALS3, ODF2, ITGA5, MYC, COQ6, MSN, NFKB1, BEX5, TFB1M, DYNC1LI1, HSPB1, MMP9, HERC5, ING1

Column: 13229_2019_262_MOESM1_ESM.docx-3-Genes_jointly_upregulated_in_ASD_and_brain_cancer_5
Genes (108): PLAUR, TOR4A, DUS2, ASNSD1, LYAR, OXTR, ATP6V1E1, APPL2, NXT2, HEATR5B, HJURP, PRMT7, DCAF16, SLC2A4RG, PGK1, ATP6V1C1, NRN1, TEX10, NFKB1, PREP, GSKIP, SLC15A3, PITPNA, POLR2B, MYC, RBM11, GNG13, NDUFAF1, PINX1, RBM47, DDR2, SLC6A15, NCKIPSD, COQ6, DDIT4, MFSD6, GADD45B, STRBP, MAP3K20, PFKM, PIK3R2, RTCB, SCARA3, PDHB, ATP5F1C, UBL3, LCMT1, PRKAA1, TNFRSF12A, PLOD1, BRF2, SRGN, PLTP, HERC5, EXOSC9, EIF2AK2, XAF1, MYH9, PDE1A, B2M, PKNOX1, ANAPC5, NLE1, PLA1A, CEND1, MRPL4, RMND1, ATP5PB, RNF114, PODXL, HMGCLL1, PTRH2, NOS3, ANKRD39, NRTN, OXCT1, OXR1, PRCP, RPP25, SH3GLB1, PFN2, PPARG, MRPS7, TTC19, ATP5PF, PCSK2, ACSL5, TMEM51, RSL24D1, VPS37C, ZC3HAV1, DYNC1LI1, PLAU, ATP6V1A, GATAD2A, PLSCR1, MRPS23, C5orf22, DUSP23, TENT5C, ABITRAM, CD320, ATP5PO, RAB6B, RNF111, PIH1D1, PIM1, DET1

Column: 13229_2019_262_MOESM1_ESM.docx-3-Genes_jointly_upregulated_in_ASD_and_brain_cancer_6
Genes (100): KLHL9, SLA, UBL3, PLEKHA4, PREP, SLC17A6, BRF2, PRKACB, PARP12, PPP1R7, SMYD2, POLRMT, CSRNP1, ZC3HAV1, RP2, MAP2K1, TTC19, HAMP, TGIF1, DET1, ABITRAM, RMND1, DCAF6, PRKCE, ASNSD1, MAPK9, RBMS2, PLAAT4, RBM38, SLC25A40, S100P, PTPN1, LYRM4, NECTIN1, RNF114, SOX4, IFIH1, S100A8, BEX1, OXR1, LRFN2, NIT2, OGDHL, ADAMTS9, HMGCLL1, MYH7B, DCUN1D2, PRCP, RNASE2, SVOP, ARHGAP20, MAGEE1, STRBP, RCBTB1, ABCF3, SDR39U1, PSMB5, TMEM51, STAT3, PBXIP1, MRPS22, VPS13D, RPS19, PSEN2, RRAGD, LYAR, PSMB8, RXRA, EIF2AK2, ZNF331, JAM2, PGCKA1, SELL, CXCL16, S100A10, BCL6, PVALB, PSMD2, RAVER2, SLC11A1, PANK4, B2M, ADCK1, PSMD10, CAMK1G, SLC2A5, ANKMY2, SRGN, S100A9, NHP2, SELENON, PSMB7, RABIF, PSMB4, SLC6A15, BGN, PPL, AGK, FERRY3, BBS7

Column: 13229_2019_262_MOESM1_ESM.docx-3-Genes_jointly_upregulated_in_ASD_and_brain_cancer_7
Genes (105): UQCRFS1, VPS33A, REEP1, NPL, UGDH, SDR39U1, UCP2, VIP, THBS1, TSPO, TPD52L2, TM7SF2, SMAP1, RHBDF2, ZNF195, CSRNP1, APOL4, KLHL36, SRD5A3, TBCE, MRPS9, NEUROD6, LYRM4, PTTG1IP, TGM2, WAS, FNDC4, CA12, PTPN3, MYH7B, MMS19, CACNA1F, CAMK1G, PVALB, ZFP36L1, SLCO1A2, ARHGAP20, RAD1, SNCA, S100A10, SOX4, SLC11A1, SELL, ALG9, VAMP1, TSEN34, ZNF165, ZFYVE21, TBCC, TIMP3, SLC1A1, C1orf54, TRAF3, TCTN1, SLC2A5, CLDN5, CDH22, C1QC, TRIM56, CEP85, RPL22, C5AR1, NECTIN1, C1QB, TGIF1, SOX9, MAGEE1, VIM, SLC8B1, VCP, PJA1, EIPR1, ADCK1, VPS18, MAPKAPK3, RABIF, RASGRF1, PHACTR4, SLC6A13, NIT2, H2AC6, DHX35, BYSL, MRPS22, LMF1, SST, STAT3, SLA, VEGFA, STAT4, LIN7B, TBP, TEAD4, STC1, TPI1, TLR5, GALNT17, SPP1, GSDMD, RAD51C, TIMP1, SLC7A5, SCN4B, MRPS11, DCTPP1

Column: 13229_2019_262_MOESM1_ESM.docx-3-Genes_jointly_upregulated_in_ASD_and_brain_cancer_8
Genes (106): FOSL1, HAVCR2, C10orf88, SELENOI, COL18A1, ARMC10, NDUFAF5, PDZD7, TXNDC15, SLC7A5, PGAP4, AJUBA, SRD5A3, CRADD, C1orf54, RHPN2, SERPINH1, UQCRFS1, ZNF225, THOC7, CUEDC2, FSD1, MAPKAPK3, INHBE, WAS, ZNF576, SCIN, SNRNP25, TUBB6, CCDC51, PLXDC2, ITPRIP, BEND5, TAGLN2, LZTR1, H2AC6, ZNF18, CRISPLD2, FERMT3, ARL6, SH3BGRL3, STK40, NEK11, CUL3, ZFAND1, GSDMD, TTC13, SLIRP, SRPX, SPPL2A, MPND, APOL4, VIP, CADPS, ASCC2, CACNB1, DSN1, ANTXR1, ASPSCR1, USP5, GRPEL1, GPRASP3, NPL, ITFG1, TRIM56, VAMP8, TMEM121, UROD, TYRP1, DCTPP1, POMGNT2, INTS14, CACNA1F, ZNF165, KCNH6, HELZ2, RNF26, PARP10, RHBDF2, LRRC2, SNAP23, OASL, ABTB1, CCNK, SPHK1, MKKS, AUNIP, PSMG3, EIPR1, UBASH3B, ZFYVE21, PEA15, DCAKD, SEH1L, ZNF195, SPRYD3, PDCD2L, TM7SF2, CAV1, TKTL1, SLC8B1, KLHL36, CHCHD7, SNCA, CASK, TRPC1

Column: 13229_2019_262_MOESM1_ESM.docx-3-Genes_jointly_upregulated_in_ASD_and_brain_cancer_9
Genes (110): FCHSD2, ITCH, CDKN1A, THOC5, PSMG3, STARD8, CPLX2, NOXA1, KIF20A, ACTR1B, ACOT8, PDCD2L, MYBBP1A, PSMD14, TOMM70, RAB33A, TP53I3, GCNA, GPRASP1, IQSEC1, N4BP2L1, CDK2, CD37, NAV2, LHFPL2, EBI3, SPRYD3, MAPKAPK2, CFLAR, RGS6, OASL, SYNGR3, ITPRIP, MPZL1, TSFM, ARMC10, SERPINH1, BAG3, EPSTI1, CD14, CD163, SLC25A46, MVP, SPHK1, PEA15, IL18BP, TBL3, KCNAB3, CHST3, CYTH2, FUBP1, FIG4, CADPS2, CD44, CADPS, SEH1L, POP7, PEX11B, BAIAP3, NMI, PARP2, HAP1, MADD, FARS2, CD81, TIMM17A, ISG15, FRY, CAV1, ENTPD3, WASF1, RNF8, SLC75A1, NUP93, UBE4A, PLXDC2, NAMPT, SFXN1, EFCAB12, ATG5, CABP1, CCNK, AJUBA, SELENOI, LANCL1, INPP4B, INA, CARTPT, MSLN, CAMKK2, SF3B4, DCLK1, RWDD2B, TRAP1, TMEM169, MPND, DRC1, PDIA4, CRADD, B4GALT6, RCAN2, NAPA, SPOCD1, MPZL2, TOB1, NPM2, MED17, SNX17, SNAP23, KIAA0513
